Paper: PMC7730811 (part 2 of 2)
Gene lists read by software from the paper's tables and supplementary files (Rummagene). Names were converted to human gene symbols, whatever the organism studied; row order is not kept.

Column: 13148_2020_983_MOESM1_ESM.xlsx-Table_S9A_Hepatic_Fibrosis-Table_S9A_Hepatic_Fibrosis_Hepatic_Stellate_Cell_Activation
Caption: capture microdissection of intestinal epithelial cells in each case. These consisted of n = **1**  Additional file 1. Supplementary Data Tables
Genes (52): ACTA2 CCL2 CCN2 COL12A1 COL15A1 COL17A1 COL18A1 COL3A1 COL4A1 COL4A2 COL5A1 COL5A2 COL5A3 COL6A1 COL6A2 COL6A3 CSF1 CXCL2 CXCL8 EDNRA EDNRB FGF2 FGFR1 FLT1 FLT4 FN1 ICAM1 IFNAR2 IGF2 IGFBP3 IGFBP4 IL1B IL1R1 IL1RAP KDR MET MMP2 MYH14 NFKB1 NFKB2 NGFR PDGFB PDGFC PDGFRA PDGFRB SERPINE1 TGFA TGFB2 TGFB3 TGFBR1 TIMP1 TNFRSF1B

Column: 13148_2020_983_MOESM1_ESM.xlsx-Table_S9B_Granulocyte_Adhesion-Table_S9B_Granulocyte_Adhesion_and_Diapedesis
Caption: capture microdissection of intestinal epithelial cells in each case. These consisted of n = **1**  Additional file 1. Supplementary Data Tables
Genes (46): C5AR1 CCL2 CCL20 CCL28 CCL4 CDH5 CLDN23 CLDN3 CLDN4 CLDN5 CLDN7 CXCL14 CXCL2 CXCL3 CXCL8 EZR GNAI2 GPR15LG ICAM1 IL1B IL1R1 IL1RAP IL33 ITGA1 ITGA3 ITGA5 ITGA6 ITGB1 ITGB3 JAM3 MMP14 MMP15 MMP19 MMP2 MMP25 MMP28 MSN NGFR PECAM1 RDX SDC1 SDC2 SELE SELPLG THY1 TNFRSF1B

Column: 13148_2020_983_MOESM1_ESM.xlsx-Table_S9C_Axonal_Guidance_Sig-Table_S9C_Axonal_Guidance_Signaling; 13148_2020_983_MOESM1_ESM.xlsx-Table_S9C_Axonal_Guidance_Sig-Unnamed_2
Caption: capture microdissection of intestinal epithelial cells in each case. These consisted of n = **1**  Additional file 1. Supplementary Data Tables
Genes (94): ABLIM1 ACE ADAM12 ADAM19 ADAM22 ADAM28 ADAMDEC1 ADAMTS1 ADAMTS12 ADAMTS2 ADAMTS4 ADAMTS7 ADAMTS9 AFG3L2 AKT3 BMP3 BMP5 CFL2 DPYSL2 EFNA1 EFNA2 EFNB2 EFNB3 EPHB2 ERBB2 FARP2 FYN FZD2 FZD5 GLI3 GLIS2 GNA11 GNA14 GNAI2 GNAZ GNB4 GNG11 GNG2 HHIP ITGA3 ITGA5 ITGB1 LRRC4C MAP2K1 MAPK3 MET MMP14 MMP15 MMP2 MMP25 MMP28 MRAS NFATC1 NGFR NRP1 NRP2 NTN4 NTRK2 PAK4 PAPPA PDGFB PDGFC PFN1 PIK3C2B PLCB4 PLCD1 PLCD3 PLCE1 PLCH1 PLCL2 PLXNA2 PRKACB PTCH1 RASSF5 ROBO1 SDC2 SDCBP SEMA3F SEMA4G SEMA5A SEMA6A SEMA6B SHANK2 SHH SLIT2 SRGAP2 TUBA1A TUBA1B TUBB TUBB2B TUBB3 TUBB6 WASL WNT5A

Column: 13148_2020_983_MOESM1_ESM.xlsx-Table_S10A_Acute_Phase_Resp_Sig-Table_S10A_Acute_Phase_Response_Signaling; 13148_2020_983_MOESM1_ESM.xlsx-Table_S10A_Acute_Phase_Resp_Sig-Unnamed_2
Caption: capture microdissection of intestinal epithelial cells in each case. These consisted of n = **1**  Additional file 1. Supplementary Data Tables
Genes (21): C1R CEBPB FN1 FOS FTL HMOX1 IL1B IL1R1 IL1RAP MAP2K6 MRAS NFKBIB NGFR OSMR RBP1 SERPINA3 SERPINE1 SHC1 SOCS1 SOD2 STAT3

Column: 13148_2020_983_MOESM1_ESM.xlsx-Table_S10B_Granulocyte_Adhesion-Table_S10B_Granulocyte_Adhesion_and_Diapedesis; 13148_2020_983_MOESM1_ESM.xlsx-Table_S10B_Granulocyte_Adhesion-Unnamed_2
Caption: capture microdissection of intestinal epithelial cells in each case. These consisted of n = **1**  Additional file 1. Supplementary Data Tables
Genes (21): C5AR1 CCL2 CDH5 CLDN5 CSF3R CXCL14 CXCL2 CXCL5 FPR3 HRH2 ICAM1 IL1B IL1R1 IL1RAP ITGA5 MMP25 MSN NGFR RDX SELPLG THY1

Column: 13148_2020_983_MOESM1_ESM.xlsx-Table_S10C_Hepatic_Fibrosis-Table_S10C_Hepatic_Fibrosis; 13148_2020_983_MOESM1_ESM.xlsx-Table_S10C_Hepatic_Fibrosis-Unnamed_2
Caption: capture microdissection of intestinal epithelial cells in each case. These consisted of n = **1**  Additional file 1. Supplementary Data Tables
Genes (19): CCL2 COL17A1 COL18A1 COL4A1 COL4A2 COL8A1 CXCL2 ECE1 FN1 ICAM1 IGFBP4 IL1B IL1R1 IL1RAP NGFR PDGFD SERPINE1 TGFB3 TIMP1

Column: 13148_2020_983_MOESM1_ESM.xlsx-Table_S11A_Overlap_RNAs_colon-Unnamed_7
Caption: capture microdissection of intestinal epithelial cells in each case. These consisted of n = **1**  Additional file 1. Supplementary Data Tables
Genes (511): A1CF ABCD3 ABHD12B ABL2 ACOT13 ACSL5 ACTR3C ACY1 ADAM28 ADAMDEC1 ADAT3 ADCY10 ADGRF1 ADH1B ADH1C ADI1 AFF1 AGPAT3 AGR3 AIDA AK7 AKR7A3 ALG2 AMPD2 ANGPT2 ANKDD1A ANKRD40CL ANLN ANO10 ANXA13 APOBEC2 APPL2 ARHGEF38 ARL14 ARV1 ATAD1 ATP23 ATP2A3 ATP5PB ATP8B1 AVPR1B AXIN2 BAMBI BCAS1 BCL2L15 BCO1 BEST2 BLNK BNIP5 BOK BRI3BP BTBD3 C1S C1orf116 C1orf21 C2CD4B C2orf15 C8orf82 C9orf152 CAAP1 CAMK2D CASD1 CASZ1 CBLC CC2D2A CCDC177 CCDC6 CCDC69 CCDC88A CCNYL1 CD24 CD2AP CD3E CD44 CD46 CD9 CDC50B CDH10 CDK5RAP3 CEACAM5 CEP44 CGN CHI3L1 CHRNG CHST10 CKLF CLDN7 CLIC5 CLMP CLRN3 CNGA1 CNN3 CNOT11 COG2 COG7 COL4A2 COLEC12 COX11 COX15 COX4I1 CPQ CRACD CREB1 CREB3L1 CROT CST7 CXCL10 CXCL13 CYP1B1 CYP2C19 CYP4V2 CYRIA DCAF11 DDX19B DEFA5 DENND2D DGKI DGLUCY DIDO1 DLC1 DLGAP5 DMAC2L DMAP1 DNAH6 DNASE1L3 DNPEP DOP1A DPYSL3 DRC11 DSC2 DTD2 DYRK3 EHF EIF4E2 ELAPOR1 ELL ELOF1 ENO2 ENPP5 EPCAM EPHX2 EPN1 ERMAP ERMP1 EVX1 FADS1 FAF1 FAM110C FAM135A FAM13A FAM174B FAM221A FAM241A FAM53B FASLG FBLN5 FBXL4 FBXL5 FBXO6 FCAMR FCER1G FCRL5 FERMT1 FGF7 FLOT2 FN1 FOXC2 FOXD2 FUT3 GAB1 GABPB2 GALNT18 GANC GASK1B GBP1 GCC2 GGH GJB3 GLYCTK GMCL1 GNA11 GNA12 GNG11 GPR137C GPR15 GPR150 GPR18 GPR35 GPR55 GPR84 GPX8 GSTK1 GUCY2C GUCY2D H4C13 HAGH HDHD3 HEMGN HEPACAM2 HERC6 HGD HHLA2 HIF1A HMOX1 HNF4A HNRNPM HOXB2 HOXB7 HSPA8 HSPB2 HUS1 IDH1 IER5 IFITM3 IFT74 IGSF6 IL18 IL1RAP IMMP1L ING1 ING5 INO80E INPP5F INSL5 INSR IPO5 IPPK IQCB1 IQCE IRAK3 IRF6 ITGB4 ITGB6 ITPR3 JCHAIN KATNAL2 KCNG1 KCTD16 KIF3C KIFC3 KLF5 KLHL14 KLK11 KNOP1 KNSTRN LAMC1 LAMC2 LANCL2 LETMD1 LGALS12 LGALS8 LGALSL LIMS1 LINS1 LRBA LRRC1 LRRC19 LRRC70 LRTOMT LSR MANSC1 MAP3K9 MAP7 MAP9 MAPK3 MAPKAPK5 MARCHF8 MARVELD3 MAST2 MAT1A MAVS MCM9 MEP1A METTL27 MINDY1 MMP17 MOCS1 MOGAT3 MPC2 MPND MPO MPZL2 MPZL3 MRFAP1 MRPL21 MRTFA MS4A3 MS4A8 MSRB3 MTMR11 MYADM MYO6 NAALADL2 NAV1 NCEH1 NCKAP5 NECAB3 NEIL3 NEK11 NET1 NFE2L2 NFKBIZ NHEJ1 NHERF4 NIBAN1 NID2 NIPAL2 NLRC4 NMNAT1 NR5A2 NT5DC1 NTM NUDT19 NUDT6 NXPE1 NXPE2 NXPE4 ODF2 OGFOD2 OSBPL11 PAGR1 PAK1 PAM PCBD2 PDCD6IP PDGFRB PDK2 PDLIM7 PEAK3 PERP PHB1 PHLDB2 PHLPP2 PIDD1 PIGL PLA1A PLAAT2 PLBD2 PLEKHB1 PLEKHJ1 PLEKHO2 PLPP5 PLPP6 PLXNA4 POC1B-GALNT4 POLL POLR2H POLR3H PPIC PPM1L PPP1R15B PRAM1 PRG4 PRICKLE1 PRICKLE2 PRKCZ PRLR PRPF4 PRRG2 PRSS36 PSMA2 PTGES PTGIS PTPN12 QRSL1 RAB23 RAB27B RAB3C RAP1A RAP1B RASEF RASSF6 RBM25 RBM26 RBMS1 RCHY1 RCOR3 RD3L RELCH REP15 REPIN1 RETREG1 RFLNB RFX8 RHPN2 RIPOR2 RIPOR3 RMDN2 RNF145 RNF149 RNF186 RNF43 ROPN1L RORC RPP30 RRAGA RSU1 S100A11 SACK1B SAXO1 SCEL SEPTIN8 SGK2 SH2D1B SH2D3C SH2D4A SH3GL1 SH3RF2 SH3YL1 SHC3 SIPA1 SLC12A2 SLC16A5 SLC17A1 SLC17A4 SLC18A1 SLC1A1 SLC25A32 SLC25A38 SLC25A46 SLC26A11 SLC28A1 SLC2A10 SLC2A13 SLC2A14 SLC35F5 SLC39A2 SLC39A5 SLC43A3 SLC9B1 SLFN11 SMAGP SMIM33 SNORC SNTB1 SNX13 SOX9 SPATA2 SPDYE10 SPICE1 SPINK1 SRGN ST14 STX11 STX19 SYNGR2 SYTL1 TADA1 TANK TARS1 TASP1 TBC1D4 TDRD3 TFAP4 TFCP2L1 TFF3 TGFB3 THBS1 TLCD4 TLN2 TLR3 TMEM141 TMEM161B TMEM176A TMEM263 TMEM63B TMEM8B TMPPE TMT1A TNC TNFRSF13B TOB1 TPH1 TRAF4 TREM1 TREML4 TRIM63 TRMT9B TSPAN12 TSPAN8 TSPYL4 TTC5 TTLL10 TYRO3 UBASH3B UBE2E2 UBE2W UBR2 UCN3 UGT1A8 UQCRC2 UQCRFS1 USP24 USP30 USP35 VGLL4 VPS50 WWP1 YIF1B ZBTB44 ZFP62 ZFP64 ZNF19 ZNF254 ZNF281 ZNF296 ZNF333 ZNF354A ZNF704 ZNG1E ZSWIM4

Column: 13148_2020_983_MOESM1_ESM.xlsx-Table_S11B_Overlap_RNAs_ileum-Unnamed_7
Caption: capture microdissection of intestinal epithelial cells in each case. These consisted of n = **1**  Additional file 1. Supplementary Data Tables
Genes (37): ANKRD30B CALR CD1E CES3 FIMP1 FPR2 FRMD8 HSPA8 IL2RA JCHAIN KCTD17 LATS2 LYRM1 MARCO MERTK NAALADL2 NEO1 NFKBIB NKIRAS2 OR2A14 OSM P3H1 PDE5A PIWIL4 PLTP PRG2 RDX ROBO4 SCUBE2 SCYL1 SLC26A4 SLC31A2 SLC9C1 SMIM33 TRPM4 TTC9 WSCD2

Column: 13148_2020_983_MOESM1_ESM.xlsx-Table_S12A_Endothelin_1_Sig-Table_S12A_Endothelin_1_Signaling; 13148_2020_983_MOESM1_ESM.xlsx-Table_S12A_Endothelin_1_Sig-Unnamed_2
Caption: capture microdissection of intestinal epithelial cells in each case. These consisted of n = **1**  Additional file 1. Supplementary Data Tables
Genes (13): ADCY10 GAB1 GNA11 GNA12 GUCY2C GUCY2D HMOX1 ITPR3 PLAAT2 PRKCZ RAP1A RAP1B SHC3

Column: 13148_2020_983_MOESM1_ESM.xlsx-Table_S12B_Corticotropin_Sig-Table_S12B_Corticotropin_Releasing_Hormone_Signaling; 13148_2020_983_MOESM1_ESM.xlsx-Table_S12B_Corticotropin_Sig-Unnamed_2
Caption: capture microdissection of intestinal epithelial cells in each case. These consisted of n = **1**  Additional file 1. Supplementary Data Tables
Genes (10): ADCY10 CREB1 FASLG GUCY2C GUCY2D ITPR3 PRKCZ RAP1A RAP1B UCN3

Column: 13148_2020_983_MOESM1_ESM.xlsx-Table_S12C_Hepatic_Cholestasis-Table_12C_Hepatic_Cholestasis; 13148_2020_983_MOESM1_ESM.xlsx-Table_S12C_Hepatic_Cholestasis-Unnamed_2
Caption: capture microdissection of intestinal epithelial cells in each case. These consisted of n = **1**  Additional file 1. Supplementary Data Tables
Genes (11): ADCY10 ATP8B1 FASLG HNF4A IL18 IL1RAP INSR IRAK3 NR5A2 PRKCZ TGFB3

Column: 13148_2020_983_MOESM1_ESM.xlsx-Table_S13A_HNF1A_Targets_Genes-Table_S13A_HNF1A_Targets_Genes
Caption: capture microdissection of intestinal epithelial cells in each case. These consisted of n = **1**  Additional file 1. Supplementary Data Tables
Genes (24): A1CF ADCY10 ADH1B ADH1C C1S CLIC5 CPQ CYP4V2 FCAMR FUT3 HGD HHLA2 HNF4A ID1 INSR MTMR11 NR5A2 PLA1A PRLR RNF186 SGK2 TARS1 UGT1A8 UQCRC2

Column: 13148_2020_983_MOESM1_ESM.xlsx-Table_S13A_HNF1A_Targets_Genes-Unnamed_1
Caption: capture microdissection of intestinal epithelial cells in each case. These consisted of n = **1**  Additional file 1. Supplementary Data Tables
Genes (22): A1CF ADCY10 ADH1B ADH1C C1S CLIC5 CPQ CYP4V2 FCAMR FUT3 HGD HHLA2 HNF4A INSR MTMR11 NR5A2 PLA1A PRLR RNF186 SGK2 TARS1 UQCRC2

Column: 13148_2020_983_MOESM1_ESM.xlsx-Table_S13B_HNF1B_Targets_Genes-Table_S13B_HNF1B_Targets_Genes
Caption: capture microdissection of intestinal epithelial cells in each case. These consisted of n = **1**  Additional file 1. Supplementary Data Tables
Genes (13): AXIN2 CD44 CLDN7 FN1 HNF4A ID1 ITGB6 MPZL2 NID2 NR5A2 PTGIS SGK2 UGT1A8

Column: 13148_2020_983_MOESM1_ESM.xlsx-Table_S13B_HNF1B_Targets_Genes-Unnamed_1
Caption: capture microdissection of intestinal epithelial cells in each case. These consisted of n = **1**  Additional file 1. Supplementary Data Tables
Genes (11): AXIN2 CD44 CLDN7 FN1 HNF4A ITGB6 MPZL2 NID2 NR5A2 PTGIS SGK2

Column: 13148_2020_983_MOESM1_ESM.xlsx-Table_S13C_HNF4A_Targets_Genes-Table_S13C_HNF4A_Targets_Genes
Caption: capture microdissection of intestinal epithelial cells in each case. These consisted of n = **1**  Additional file 1. Supplementary Data Tables
Genes (51): A1CF ACOT13 ACY1 ADH1B AXIN2 CAMK2D CD46 CDK5RAP3 CNOT11 COX11 CROT DCAF11 DSC2 EPCAM FUT3 GAB1 GSTK1 GUCY2C HGD HHLA2 HNF4A ID1 IRF6 LSR MAP7 MPZL2 MS4A8 NR5A2 NUDT6 OGFOD2 PDK2 PERP PHB1 POLL PRKCZ PRLR PRRG2 QRSL1 REPIN1 RHPN2 RORC SGK2 SOX9 SPATA2 TADA1 TDRD3 TFAP4 TMEM176A UGT1A8 USP30 ZFP64

Column: 13148_2020_983_MOESM1_ESM.xlsx-Table_S13C_HNF4A_Targets_Genes-Unnamed_1
Caption: capture microdissection of intestinal epithelial cells in each case. These consisted of n = **1**  Additional file 1. Supplementary Data Tables
Genes (49): A1CF ACOT13 ACY1 ADH1B AXIN2 CAMK2D CD46 CDK5RAP3 CNOT11 COX11 CROT DCAF11 DSC2 EPCAM FUT3 GAB1 GSTK1 GUCY2C HGD HHLA2 HNF4A IRF6 LSR MAP7 MPZL2 MS4A8 NR5A2 NUDT6 OGFOD2 PDK2 PERP PHB1 POLL PRKCZ PRLR PRRG2 QRSL1 REPIN1 RHPN2 RORC SGK2 SOX9 SPATA2 TADA1 TDRD3 TFAP4 TMEM176A USP30 ZFP64

Column: 13148_2020_983_MOESM1_ESM.xlsx-Table_S13D_TNF_Targets_Genes-Table_S13D_TNF_Targets_Genes
Caption: capture microdissection of intestinal epithelial cells in each case. These consisted of n = **1**  Additional file 1. Supplementary Data Tables
Genes (51): ANGPT2 AXIN2 BAMBI BTBD3 CD3E CHRNG CLDN7 CREB1 CXCL13 DENND2D DSC2 EHF EPCAM FADS1 FASLG FERMT1 FUT3 GAB1 GASK1B GBP1 HIF1A HNF4A HSPA8 HUS1 ID1 IL18 INSR ITGB6 KIF3C KLF5 LAMC1 LAMC2 LGALS8 MPO NET1 NFE2L2 NFKBIZ NR5A2 PHB1 PLA1A PRLR PSMA2 PTPN12 RNF149 SLC16A5 SOX9 SYTL1 TGFB3 TLR3 TRAF4 UBR2

Column: 13148_2020_983_MOESM1_ESM.xlsx-Table_S13D_TNF_Targets_Genes-Unnamed_1
Caption: capture microdissection of intestinal epithelial cells in each case. These consisted of n = **1**  Additional file 1. Supplementary Data Tables
Genes (50): ANGPT2 AXIN2 BAMBI BTBD3 CD3E CHRNG CLDN7 CREB1 CXCL13 DENND2D DSC2 EHF EPCAM FADS1 FASLG FERMT1 FUT3 GAB1 GASK1B GBP1 HIF1A HNF4A HSPA8 HUS1 IL18 INSR ITGB6 KIF3C KLF5 LAMC1 LAMC2 LGALS8 MPO NET1 NFE2L2 NFKBIZ NR5A2 PHB1 PLA1A PRLR PSMA2 PTPN12 RNF149 SLC16A5 SOX9 SYTL1 TGFB3 TLR3 TRAF4 UBR2

Column: 13148_2020_983_MOESM1_ESM.xlsx-Table_S14-Unnamed_7
Caption: capture microdissection of intestinal epithelial cells in each case. These consisted of n = **1**  Additional file 1. Supplementary Data Tables
Genes (1979): A1CF AACS AARS1 ABCA1 ABCA5 ABCD3 ABHD12 ABHD15 ABHD17C ABL2 ABLIM1 ABO ABR ACAA2 ACACB ACADS ACADSB ACKR3 ACOT11 ACSF2 ACSL5 ACSS2 ACTA2 ACTB ACTN1 ACTR3C ACVR1 ACVR1B ADAM12 ADAM19 ADAM22 ADAM28 ADAM9 ADAMDEC1 ADAMTS1 ADAMTS12 ADAMTS2 ADAMTS9 ADAP1 ADAT2 ADCY9 ADGRA2 ADGRA3 ADGRE2 ADGRG1 ADGRL2 ADH1C ADI1 ADORA2B ADRB2 ADTRP AFAP1L1 AFF1 AFG3L2 AGAP4 AGL AGPAT3 AGPAT4 AGPAT5 AGR2 AGTPBP1 AHCTF1 AHCYL2 AHR AKAP12 AKAP19 AKAP7 AKAP9 ALAD ALCAM ALDH18A1 ALDH1A3 ALDH1L1 ALDH2 ALDH5A1 ALG10B ALG2 AMACR AMIGO2 AMN AMOTL1 AMOTL2 ANAPC5 ANG ANGPT2 ANGPTL2 ANK3 ANKH ANKRD50 ANKRD6 ANKRD9 ANKS4B ANO1 ANO10 ANO6 ANP32E ANXA1 ANXA4 ANXA5 ANXA6 AOC1 AP1AR AP1G1 AP1M1 AP2B1 AP3S1 AP5M1 APBB1 APEH APPL2 AQP8 ARF6 ARFGAP2 ARFGEF2 ARHGAP10 ARHGAP29 ARHGAP32 ARHGAP42 ARHGAP44 ARHGAP8 ARHGEF10L ARHGEF18 ARHGEF37 ARHGEF38 ARID1B ARID2 ARID5B ARL3 ARL4A ARL8A ARL8B ARMH3 ARMH4 ARPIN ARRDC3 ARSB ASAP1 ASB13 ASB7 ASCL2 ATAD1 ATAD2B ATE1 ATG14 ATG4D ATG5 ATOH1 ATOSA ATP10B ATP11A ATP13A3 ATP1A1 ATP2C2 ATP5MC3 ATP5PB ATP5PO ATP6V1B2 ATP7B ATP8A1 ATP8B1 ATP9A ATXN1 AVL9 AVPI1 AVPR1A AXIN2 AXL B3GALNT1 B3GALT5 B3GNT6 B4GALNT2 B4GALNT3 B4GALT4 B4GALT5 BACH1 BAG3 BAIAP2L1 BASP1 BCAR3 BCAS1 BCAT1 BCKDHB BCL11B BCL2L11 BCL2L15 BCL3 BCL6 BDKRB1 BEND3 BICC1 BICD1 BICD2 BICRAL BLTP1 BMAL2 BMP2K BMP3 BMP5 BNC2 BNIP5 BPGM BPNT1 BPTF BRD1 BRI3BP BTBD3 BTBD9 BTNL3 BTNL8 C12orf75 C1R C1S C1orf115 C1orf159 C1orf21 C21orf91 C2CD4B C2orf72 C3AR1 C4orf46 C5orf24 C5orf63 C6orf132 C8orf82 C9orf152 C9orf72 CAAP1 CACHD1 CACNA1E CACNA2D1 CACYBP CALCOCO2 CALCRL CALD1 CAMK1D CAMK2D CAMK2N1 CAMSAP1 CAMSAP2 CANT1 CAPN3 CAPN5 CAPN8 CARMIL1 CASD1 CASP4 CAST CASZ1 CAV2 CBFA2T2 CBFA2T3 CBR4 CBX1 CBX4 CBX6 CC2D1A CC2D1B CC2D2A CCBE1 CCDC12 CCDC14 CCDC152 CCDC174 CCDC6 CCDC68 CCDC71L CCDC80 CCDC88A CCL2 CCL20 CCL28 CCNJL CCNL1 CCSER1 CCT6A CD163 CD164 CD200 CD24 CD276 CD2AP CD46 CD59 CD82 CD83 CD9 CD93 CDC14A CDC16 CDC27 CDC42EP2 CDC42SE2 CDC50B CDCA4 CDCA7 CDCP1 CDH1 CDH11 CDH13 CDH17 CDH5 CDH6 CDHR1 CDHR2 CDK13 CDK14 CDK17 CDK2AP1 CDK5RAP3 CDKN2B CDR2L CDRT4 CDS1 CEACAM1 CEACAM19 CEACAM5 CEACAM6 CEBPG CELSR1 CENPV CEP152 CERS6 CFL2 CFTR CH25H CHMP3 CHN2 CHP1 CHP2 CHPT1 CHST11 CHST2 CHST3 CHSY1 CIPC CLCA1 CLCN3 CLDN23 CLDN3 CLDN4 CLDN5 CLDN7 CLIC4 CLIC5 CLMN CLMP CLSTN1 CLTB CMAS CMBL CMPK1 CMTM4 CNDP2 CNN2 CNN3 CNNM2 CNNM3 CNNM4 CNOT11 CNRIP1 COBL COG1 COG2 COG3 COL15A1 COL3A1 COL4A1 COL4A2 COL5A2 COL6A1 COL6A2 COLEC12 COLGALT1 COQ8A COQ9 CORO1C CORO2B COTL1 COX11 COX4I1 CPD CPEB3 CPEB4 CPM CPNE2 CPQ CPT1A CPT2 CRACD CRACDL CRACR2A CREB1 CREB5 CREM CRISPLD1 CRISPLD2 CRLS1 CRMP1 CRYBG1 CRYL1 CRYZL2P-SEC16B CS CSF1 CSGALNACT1 CSGALNACT2 CSNK1A1 CSNK1A1L CSNK2A1 CSRNP2 CSRP2 CTAGE1 CTDSPL CTIF CTNND1 CTPS1 CTSB CWF19L2 CXADR CXCL2 CXCL3 CXCL8 CYB561 CYB5A CYB5B CYP2R1 CYP2S1 CYP51A1 CYP7B1 CYRIA CYRIB CYTH3 DAAM2 DAB2IP DACH1 DACT1 DAPK1 DAZAP1 DCAF7 DCBLD2 DCHS1 DCN DCP2 DDR2 DDX19B DEGS1 DENND1A DENND1B DENND2D DENND3 DERA DHCR24 DHFR2 DHRS7B DHTKD1 DIS3L DISC1 DLC1 DLD DLG1 DMTN DNAAF9 DNAJA1 DNAJB4 DNAJB5 DNASE1 DNM2 DNMBP DNPEP DNTTIP2 DOCK1 DOCK4 DOK6 DPH6 DPY19L3 DPYSL2 DPYSL3 DRAM1 DROSHA DSC2 DSEL DSG2 DSP DTD2 DUS1L DUSP1 DUSP10 DUSP2 DUSP4 DUSP5 DYNC2I1 DZIP1 EAPP ECH1 ECI2 EDARADD EDNRA EDNRB EEF2K EEIG1 EFEMP1 EFNA1 EFNB2 EGR2 EHD1 EHD2 EHD3 EHF EHMT1 EID1 EIF1B EIF2AK1 EIF2S3B EIF4EBP1 ELAPOR1 ELAPOR2 ELF3 ELL2 ELOC ELOVL5 ELOVL7 ELP4 EML1 EMP3 ENAH ENDOD1 ENGASE ENPP1 ENTPD5 EPB41 EPB41L3 EPB41L4B EPC1 EPCAM EPHA4 EPHX2 EPN1 EPS8 ERAP1 ERBB2 ERCC5 ERCC6 ERGIC1 ERLIN1 ERLIN2 ERMP1 ERO1B ESRP1 ETFA ETFB ETFBKMT ETFDH ETV5 EVA1C EVPL EXD2 EXD3 EXOSC4 EXPH5 EXTL3 EYS F11R F2RL1 FA2H FABP1 FAF1 FAHD1 FAM110B FAM110C FAM117B FAM120AOS FAM131B FAM135A FAM13A FAM168A FAM171A1 FAM171B FAM174B FAM177A1 FAM20A FAM241A FAM3D FAM53B FANCF FAR1 FAR2 FARP2 FARSB FASTKD1 FBLN5 FBN1 FBN2 FBRSL1 FBXL17 FBXL20 FBXL4 FBXL7 FBXO25 FBXO34 FBXO46 FCER1G FCGBP FCHO2 FERMT1 FERMT2 FEZ2 FGD4 FGF2 FGFR4 FHDC1 FHIP1A FIBIN FILIP1 FILIP1L FIP1L1 FITM2 FKTN FLNB FLT1 FMN1 FMNL3 FMO5 FNBP1L FNDC3B FNIP1 FOXA1 FOXP1 FRA10AC1 FRMD6 FRYL FRZB FSAF1 FSCN1 FSTL1 FTH1 FXYD3 FYN FZD5 GAB1 GABPB2 GALNT18 GALNT2 GALNT3 GALNT4 GALNT5 GALNT7 GAS1 GAS6 GAS7 GATA6 GATB GBA2 GBE1 GBP1 GCC2 GCLC GCNT3 GCOM1 GDA GDE1 GEM GFOD2 GIPC1 GIPC2 GIT2 GJA1 GJA5 GK5 GLI3 GLIPR2 GLIS3 GLO1 GLYCTK GMCL1 GMDS GNA11 GNA12 GNA14 GNAI2 GNAI3 GNAS GNAZ GNE GNG2 GOLGA1 GOLGA7 GOLGB1 GOLIM4 GOLM1 GOLPH3L GOPC GORAB GOSR1 GPA33 GPATCH2L GPBP1L1 GPC6 GPCPD1 GPD1L GPD2 GPR137B GPR162 GPR176 GPR35 GPR39 GPRC5A GPRC5B GPRC5C GPRIN3 GPX1 GPX3 GRAMD1A GRAMD2B GRAMD4 GRB10 GRHL2 GRIN1 GRTP1 GSDMB GSKIP GSS GSTK1 GTF2IRD2 GTF3C2 GUCY1A2 GUCY1B1 GUF1 GUK1 GYG1 GYPC HACD2 HACL2 HAGH HAS2 HAUS6 HDGFL3 HDHD3 HEATR5B HEBP2 HECW2 HEMK2 HEPACAM2 HEYL HHIP HHLA2 HIBCH HIF1A HIGD1A HILPDA HIP1 HIP1R HIPK3 HIVEP2 HIVEP3 HMGCS2 HNF4A HNF4G HNRNPA1L2 HNRNPM HOMER1 HOMEZ HOOK1 HOOK2 HOXA3 HOXB2 HPGD HS6ST1 HSD17B2 HSP90AA1 HSPA13 HSPA8 HSPB1 HSPH1 HYCC1 HYI IBTK ICA1 ICA1L IER5 IER5L IFI44L IFIH1 IFNAR2 IGF2BP3 IGFBP3 IGFBP7 IGSF6 IHH IKZF2 IKZF3 IL15 IL17RE IL1B IL1R1 IL1RAP IL2RB IL33 IL6ST IMPA1 IMPA2 ING1 ING5 INHBA INIP INO80D INPP4B INPP5F INSIG2 INSR INSYN2A IP6K2 IPO5 IPO8 IQCB1 IQCE IQCJ-SCHIP1 IQGAP2 IRF2BPL IRF6 ISX ITGA6 ITGAV ITGAX ITGB1 ITGB3 ITPRIP JAK1 JAM3 JARID2 JCAD JCHAIN JSRP1 JUP KANK1 KAT6B KATNAL1 KATNIP KBTBD8 KCNAB2 KCNE4 KCNJ16 KCNK1 KCNK5 KCNQ1 KCTD12 KCTD13 KCTD20 KCTD9 KDM7A KDR KHDC4 KIAA0319L KIAA0930 KIAA1217 KIAA1671 KICS2 KIF13B KIF16B KIF26B KIF3C KLF2 KLF3 KLF4 KLF5 KLHDC2 KLHL28 KNOP1 KPNA2 KRT8 KSR1 KXD1 L1TD1 LAD1 LAMA3 LAMC1 LAMC2 LAPTM4A LAPTM4B LARP7 LBH LCOR LDHB LDLRAD3 LETMD1 LGALS1 LGALS3 LGALS4 LGALS8 LGALS9 LGALSL LGI2 LGR5 LHFPL2 LHFPL6 LHPP LIMA1 LIMS1 LIN7A LINGO1 LINS1 LIX1L LLGL2 LMAN1 LMO2 LMO4 LMO7 LMTK2 LNPEP LONP2 LOXL3 LPAR1 LPCAT4 LRATD1 LRATD2 LRBA LRFN5 LRP12 LRP3 LRP5 LRPPRC LRRC1 LRRC19 LRRC32 LRRC4C LRRC55 LRRC8C LRRFIP2 LRRK2 LRTOMT LTBP1 LTBP2 LTBR LTO1 LUC7L2 LY75 LYN LYRM4 LYRM7 LYST LZTS1 MACF1 MACIR MAFB MAGI1 MAGI3 MAML2 MAML3 MAN2A1 MANSC1 MAP1A MAP1B MAP1LC3B MAP1LC3B2 MAP2K6 MAP3K20 MAP3K21 MAP3K8 MAP3K9 MAP4K4 MAP7 MAP9 MAPKAPK2 MAPRE1 MARVELD3 MAST2 MAVS MBTD1 MCC MCFD2 MCM9 MCTP1 MCTP2 MCU MCUR1 MECOM MED9 MEGF9 MEIS1 MEIS2 MEIS3 MEP1A MET METTL15 METTL17 METTL9 MEX3B MFGE8 MFSD6 MFSD8 MGAT4A MGMT MGST2 MGST3 MIA3 MICAL3 MICU2 MIER3 MINK1 MIPOL1 MITF MKKS MKRN1 MLEC MLH3 MLLT3 MLPH MLYCD MMD MMP14 MMP15 MN1 MOB3A MOCS1 MOGAT2 MOK MON2 MORF4L1 MOXD1 MPC2 MPDZ MPP7 MPZ MRFAP1 MROH7 MRPL35 MRPL42 MRPL46 MRPS18A MRPS33 MSANTD4 MSC MSH6 MSI2 MSRB3 MTA3 MTHFD2 MTMR10 MTMR11 MTMR6 MTMR9 MTREX MTUS1 MUC12 MUC13 MUC3A MVB12B MVP MX1 MYADM MYCT1 MYH10 MYH14 MYO1D MYO1E MYO5C MYO6 MYRIP MYSM1 NAALADL2 NAB1 NABP1 NAMPT NANP NANS NAP1L1 NAPEPLD NAV1 NAV3 NBN NCALD NCBP2AS2 NCBP3 NCEH1 NCKAP1L NCKAP5 NCKAP5L NCOA2 NCOR1 NDUFA10 NDUFA5 NEBL NECTIN1 NECTIN3 NEDD4L NEFM NEMF NEMP2 NEO1 NES NET1 NEXN NFATC1 NFE2L1 NFIL3 NFKB1 NFKB2 NFKBIA NFKBIZ NHEJ1 NHLRC2 NHLRC3 NHSL1 NIBAN1 NID1 NID2 NIPAL1 NIPAL2 NIPAL4 NLK NLRP3 NMNAT3 NNMT NOAZFP NOL12 NOTCH2 NR1I2 NR2F6 NR3C1 NR3C2 NR5A2 NRARP NRDE2 NREP NRIP2 NRP1 NRP2 NT5C3A NTM NTPCR NTRK2 NUBPL NUDT12 NUDT19 NUP214 NUP58 NUP93 NXN NXPE1 NXT1 OAF OAS1 OAZ2 OGDH OGFRL1 OLFM1 OLFM2 OLFML2B ORAI1 OSBPL11 OSBPL2 OSBPL8 OSR1 OSTM1 OTULINL OXER1 OXR1 P4HA1 PABIR1 PACS1 PAG1 PAIP2B PAK1 PAK4 PALLD PALM2AKAP2 PALS1 PAM PANK3 PANX1 PAPPA PAPSS1 PAPSS2 PAQR5 PAQR8 PARD6B PARP12 PARP4 PARP8 PARVB PATJ PAWR PCCA PCDH1 PCDH12 PCDH17 PCGF5 PCNX1 PCSK5 PCSK6 PDCD4 PDCD6IP PDE10A PDE4B PDE8A PDGFB PDGFC PDGFRA PDIK1L PDK4 PDLIM1 PDLIM4 PDSS2 PDZRN3 PECAM1 PEDS1 PELO PENK PER2 PERP PEX26 PFKFB3 PGAP2 PGAP4 PGCKA1 PGM2 PGPEP1 PGS1 PHACTR1 PHACTR4 PHETA1 PHF20L1 PHF21A PHLDA1 PHLDB2 PHLPP2 PHYKPL PICALM PIGL PIGN PIGZ PIK3CB PIM1 PINK1 PIP4K2A PIP5K1B PJA2 PKIA PKIB PKIG PKN1 PKP2 PLA2G12A PLA2G6 PLA2R1 PLAU PLBD2 PLCB4 PLCD1 PLCE1 PLCH1 PLCL2 PLCXD2 PLEK PLEKHA6 PLEKHA7 PLEKHB1 PLEKHG3 PLEKHG6 PLS1 PLTP PLXNA1 PLXNA2 PLXNA4 PMAIP1 PMM2 PMP22 PNMA1 PNMA8B PNP PNPLA7 PNPLA8 PNPT1 PNRC1 POLL POMGNT2 POMP POPDC1 POTEE POTEJ PPARA PPARG PPARGC1A PPARGC1B PPFIBP2 PPIB PPIC PPIP5K2 PPL PPM1B PPM1F PPM1L PPP1R13B PPP1R13L PPP1R2B PPP1R9A PPP4R3A PRAG1 PRDM8 PRELID2 PREP PREX1 PRICKLE1 PRICKLE2 PRKAA1 PRKAB1 PRKACB PRKCI PRKG2 PRLR PRMT7 PRNP PROM1 PROSER1 PRPF38A PRR15 PRR15L PRR5L PRRG4 PRRX1 PRSS12 PSD4 PSMB4 PTBP3 PTCH1 PTER PTGDR PTGER2 PTGIS PTGR3 PTGS2 PTMS PTPN12 PTPN14 PTPN23 PTPN4 PTPRD PTPRF PTPRK PTPRM PUM1 PUM2 PUS7L PWWP2A PXDN PXK PXMP4 PYGO1 QKI QTMAN RAB11A RAB11FIP2 RAB11FIP4 RAB12 RAB21 RAB23 RAB24 RAB27B RAB31 RAB33B RAB3C RAB40B RAB40C RAB8B RABGAP1L RABGEF1 RAD23B RAI14 RALGPS1 RALY RAMP1 RAP1A RAP1B RAP1GAP RAP1GAP2 RAPGEF5 RASA3 RASEF RASSF2 RASSF6 RASSF8 RAVER2 RBM26 RBM33 RBM39 RBM47 RBMS1 RBPJ RBX1 RCAN1 RCAN3 RCBTB1 RCHY1 RCOR3 RDX REG4 RELCH REP15 REPS1 RETREG1 RFLNA RFLNB RGL1 RGS10 RHEB RHOB RHOJ RHPN2 RIN2 RIPK2 RIPK4 RIPOR2 RIPOR3 RIT1 RLF RND3 RNF103 RNF125 RNF130 RNF138 RNF144B RNF145 RNF186 RNF217 RNF220 RNF24 RNF43 RNMT RNPC3 ROBO1 ROBO4 ROR2 RPAIN RPRD2 RPS6KA2 RPS6KA5 RRAGC RRBP1 RREB1 RSPH3 RSRP1 RSU1 RTKN RTN1 RTN4 RUNDC3B RUNX1 RYBP S100A10 S100A11 S100A13 S1PR1 S1PR3 SACK1B SACK1F SACS SALL1 SAMD4A SAMD5 SAMD8 SAMD9 SAMD9L SAMTOR SAR1A SATB2 SAV1 SBF2 SBNO2 SCAMP2 SCAP SCARB2 SCD5 SCN3B SCNN1A SCO1 SCP2 SDC1 SDC2 SDCBP SDF4 SDK1 SDR42E1 SEC14L1 SEC24D SEC61B SELE SELENBP1 SELENOP SEMA4G SEMA6A SENP2 SEPSECS SERINC1 SERINC2 SERINC5 SERPINB9 SERPINE1 SERPINE2 SESTD1 SETD1A SETD7 SETDB2 SFI1 SFMBT1 SFMBT2 SFN SFRP1 SFT2D2 SGIP1 SGK1 SGK2 SGMS1 SGPL1 SH2D3C SH2D4A SH3BGRL2 SH3BP5 SH3D19 SH3GL1 SH3RF1 SH3RF2 SH3RF3 SHANK2 SHC1 SHH SHTN1 SIPA1L3 SIRAL1 SLA SLC10A7 SLC12A2 SLC15A1 SLC15A3 SLC16A7 SLC17A4 SLC17A5 SLC19A1 SLC1A5 SLC22A23 SLC25A1 SLC25A10 SLC25A16 SLC25A24 SLC25A32 SLC25A35 SLC25A37 SLC25A38 SLC25A46 SLC26A2 SLC26A3 SLC27A2 SLC2A10 SLC2A13 SLC2A3 SLC30A10 SLC35A1 SLC35A3 SLC35B3 SLC35D1 SLC35D2 SLC35F2 SLC35F5 SLC35G2 SLC36A1 SLC37A1 SLC38A1 SLC38A2 SLC39A1 SLC39A11 SLC39A5 SLC3A1 SLC3A2 SLC40A1 SLC41A2 SLC43A3 SLC44A1 SLC44A2 SLC4A4 SLC52A3 SLC5A1 SLC60A1 SLC67A2 SLC6A19 SLC71A1 SLC7A2 SLC7A5 SLC9A2 SLC9D1 SLCO3A1 SLFN11 SLIT2 SLTM SLX4IP SMAGP SMC6 SMIM14 SMIM3 SMIM5 SMIM8 SMPD3 SMPDL3A SMYD2 SNAPC3 SND1 SNN SNTB1 SNX10 SNX13 SNX18 SNX27 SNX30 SNX32 SNX4 SOBP SOCS1 SOCS3 SOCS6 SOD2 SORL1 SOWAHB SOWAHC SOX11 SOX13 SOX9 SP140L SPAG16 SPART SPATA20 SPCS3 SPDYE3 SPECC1 SPECC1L SPHK2 SPICE1 SPINT2 SPIRE1 SPIRE2 SPPL2A SPPL2B SPPL3 SPRTN SPRY1 SPRYD4 SPRYD7 SPTBN1 SPTLC2 SPTLC3 SREBF2 SREK1 SREK1IP1 SRF SRGAP2C SRGN SRI SRSF5 SRSF6 SSB SSTR2 ST14 ST3GAL1 ST3GAL2 ST3GAL4 ST6GAL1 ST6GALNAC1 STAMBP STARD3NL STAT3 STAT5A STAT5B STC1 STEAP4 STIMATE STK24 STK25 STK3 STK39 STMN1 STOM STRADB STRAP STRBP STRN STX18 STXBP6 SUB1 SUCLA2 SUCLG1 SUCLG2 SULF1 SULT1B1 SULT1C2 SUMO1 SUOX SUSD1 SVEP1 SWAP70 SYBU SYNE2 SYNGR2 SYNJ2BP SYT17 SYTL2 TACC2 TAGLN TAMM41 TANC2 TANK TAPBPL TARBP1 TARS1 TBC1D1 TBC1D4 TBC1D9 TBKBP1 TC2N TCERG1 TCF20 TCF4 TCF7L2 TCP11L1 TDP2 TDRD3 TEAD2 TECPR2 TEF TEK TENM3 TENM4 TENT5A TENT5C TEX264 TFAP4 TFCP2L1 TFF3 TFPI TGFA TGFB3 TGFBR1 TGM2 THAP3 THBD THBS1 THBS2 THEM6 THNSL1 THSD4 TIGAR TIMP3 TINAGL1 TJP2 TLE5 TLK1 TLN2 TM2D1 TM2D3 TMC5 TMEM106B TMEM131 TMEM158 TMEM161B TMEM165 TMEM168 TMEM170A TMEM170B TMEM176B TMEM177 TMEM18 TMEM181 TMEM192 TMEM200A TMEM204 TMEM220 TMEM229B TMEM236 TMEM254 TMEM263 TMEM37 TMEM45B TMEM54 TMEM62 TMEM64 TMEM87A TMEM87B TMEM94 TMEM98 TMOD2 TMPPE TMPRSS2 TMPRSS4 TMT1A TMX3 TMX4 TNC TNFAIP3 TNFRSF10D TNFRSF11A TNFSF10 TNRC18 TNS1 TOB1 TOR1B TOR2A TOX TOX3 TPCN1 TPD52 TPM4 TPRN TPSAB1 TPST1 TRABD2A TRAK1 TRANK1 TRAPPC10 TRIB2 TRIM14 TRIM2 TRIM37 TRIQK TRMT9B TRPM4 TRPS1 TSEN2 TSHZ2 TSHZ3 TSLIG3A TSNARE1 TSPAN12 TSPAN13 TSPAN15 TSPAN3 TSPAN5 TSPAN8 TSPYL4 TSPYL5 TTC13 TTC17 TTC19 TTC22 TTC38 TTC39A TTC39B TTC7B TTF2 TTYH3 TUBA1B TULP3 TUSC3 TXNDC11 TYRO3 UBAC1 UBASH3B UBE2D1 UBE2E2 UBE2H UBE2Q2 UBE2V2 UBE2W UBE3B UBR2 UBXN2B UGCG UGDH UGT8 UNC13B UQCC1 UQCRC1 UQCRC2 UQCRFS1 USP13 USP25 USP32 USP53 USP54 USP6NL USP7 USP8 UST UXS1 VASH1 VAT1L VAV2 VAV3 VCAN VGLL3 VGLL4 VIL1 VILL VIPR1 VKORC1 VLDLR VPS13A VPS4B VPS50 VSIG10 WASF3 WDFY2 WDR20 WDR55 WDTC1 WFS1 WIPF2 WNK1 WNK2 WNT5A WSB1 WSCD1 WTAP WWC2 WWP1 WWP2 WWTR1 XPOT XXYLT1 XYLB YAE1 YAP1 YIF1B YTHDC2 YWHAQ ZBTB18 ZBTB3 ZBTB44 ZBTB7A ZBTB7C ZC3H12D ZDHHC13 ZDHHC2 ZDHHC21 ZDHHC23 ZDHHC7 ZEB1 ZEB2 ZFAND5 ZFHX4 ZFP41 ZFP62 ZFP64 ZFYVE19 ZFYVE27 ZFYVE28 ZG16 ZKSCAN1 ZNF106 ZNF169 ZNF180 ZNF253 ZNF267 ZNF281 ZNF3 ZNF326 ZNF33B ZNF354A ZNF385D ZNF417 ZNF438 ZNF443 ZNF444 ZNF480 ZNF507 ZNF518A ZNF521 ZNF532 ZNF562 ZNF564 ZNF621 ZNF654 ZNF664 ZNF688 ZNF69 ZNF703 ZNF704 ZNF808 ZNF814 ZNF823 ZNF846 ZNF852 ZNF91 ZRANB1 ZSCAN25 ZSWIM5
